Source: Rummagene, which extracts columns of genes from supplementary tables. Genes are given as human symbols even where the study used another organism, and not in the table's order.

Genes (5): IL10 UBA7 DIO2 MRC1 EGR2
Column: 41551_2025_1387_MOESM4_ESM.xlsx-Fig_2L-Unnamed_1

Paper: PMC12443588
